Paper: PMC3371005
Source: Rummagene, which extracts columns of genes from supplementary tables. Genes are given as human symbols even where the study used another organism, and not in the table's order.

Column: pone.0038722.s014.xlsx-all_OS_genes_ID-Human_Gene_Name
Caption: Among the candidate genes in our screen, 205 have human homologs (**Table S9**)  Human orthologs of Drosophila genes. (XLSX)  Click here for additional data file
Genes (200): TIMM17A, MCMBP, GATAD2B, TMPRSS3, ARIH1, SDHAF2, TEKT4, SLC38A11, ATP6V0B, SFSWAP, SRPRB, HGS, DCAF1, KCTD15, FASN, CBFA2T3, ABTB2, PDE8B, GOLGA7B, KATNAL2, BEST4, SLC9B2, AFF4, CPOX, INPP1, PPP6C, DNAH6, DRC8, PHACTR1, SARM1, TENT5C, CLTC, FAT4, RPS6KB1, RPL5, CIAO2A, ARHGAP26, KDM5A, PDE4D, SALL1, PNP, DNAJC19, YEATS4, GRIA3, TRAF4, EDEM3, POLG, ARHGAP35, LRRC24, PGK1, SVIL, SCN3A, NDUFS7, KCNN3, KCNA3, HK1, MMP14, ITGAV, SRPK1, CLPTM1, NR2F2, CCNE1, RPS3, IRX6, DMXL2, SUMO3, MAB21L2, PIEZO2, KIF19, SMPD1, MAB21L1, HEMK2, CFAP58, STK17A, CYB5D1, DNAJB4, ELAVL2, SYNE1, SLC25A40, TSPAN5, SDR16C5, ADAM11, MINPP1, ATP1A3, BIN1, RAB8A, AXIN2, PIF1, CRYM, PTK7, NLGN1, KCTD12, H1-5, SPTLC2, HEXD, SLC25A27, NTM, DDX10, NGDN, NR1H3, ARFGEF3, CDK6, RPS26, THEM6, VPS41, LHX1, GPR84, SMG5, CCT2, GLDN, MSN, TTLL3, NDUFV2, CFAP44, SEMA5B, AKIRIN2, WNT10B, ATP10D, ROBO2, FRK, ZZZ3, CCDC86, FAM20B, PPP2R5E, SMAD1, PRPF38B, CAD, KIAA0319, LOXL2, RGN, CLGN, MYLIP, SRBD1, ANKS1B, AGAP3, EXOSC10, SLC46A3, PTPRD, ODAD3, ANK2, NOS1, HTR1D, TNFAIP8, MAP2K7, SPIRE1, RIDA, TMEM214, RNF144A, RPTOR, RYK, RPL37, UBE2N, BMPR1A, NCS1, TLR2, HUWE1, FGFR2, TUB, SLC27A4, SLC9A3, TSC22D1, LMNB2, MRPL40, GRB2, SLCO5A1, MCTS1, PNLIPRP2, SUPT6H, ACTG1, PLSCR1, SSTR4, NLK, GALNT1, MRPL3, TACR2, MTREX, RPS27, IFT56, MBNL1, CWC22, ZMIZ1, TMEM65, SHMT1, DRC4, DNAI7, DERL1, LCMT1, ARPC1A, JAG2, POU6F2, MAP7, CDKL1, AKAP10, PRKCE, WNT1, SLC4A3, VSX2, RAP1GAP, POLE, NSA2
